Paper: PMC8994511 (part 7 of 8)
Source: Rummagene, which extracts columns of genes from supplementary tables. Genes are given as human symbols even where the study used another organism, and not in the table's order.

Column: NIHMS1780714-supplement-2.xlsx-TableS1B_DEG_all_8cluster_info-Unnamed_2
Caption: 0.05 and identified in at least 60% of the vaccine recipients were considered DEGs (**Table S1A**)
Genes (1719): AADACL2 AAMP AARSD1 ABCA2 ABCA4 ABCA7 ABCA8 ABCC3 ABCD1 ABHD14A ABHD17A ABHD8 ACADS ACADVL ACAP1 ACAP3 ACCSL ACOT7 ACRBP ACSM5 ACTC1 ACTN2 ACVR2B ACY1 ADA ADAM15 ADAMTS12 ADAMTS16 ADAMTS18 ADAMTS9 ADAMTSL1 ADAMTSL3 ADAP1 ADCK2 ADCK5 ADCY2 ADCY6 ADCYAP1R1 ADGRB2 ADGRF1 ADGRL3 ADISSP ADPRS ADRM1 ADSS1 AGPAT2 AGRN AHNAK AIP AK1 AKR1A1 AKT1 ALAS2 ALDH16A1 ALDH1L1 ALDH4A1 ALDOA ALKBH5 ALKBH7 ALS2CL AMDHD2 AMN ANAPC11 ANAPC13 ANKRD30B ANKRD35 ANO4 ANO8 ANO9 ANTKMT ANXA2R ANXA6 ANXA8L1 AOC1 AP1M2 AP2S1 AP5Z1 APBB1 APEH APOB APOBEC3A APOBEC3G APOL4 APRT AQP10 ARFGAP2 ARHGAP23 ARHGAP4 ARHGAP8 ARHGDIB ARHGEF1 ARHGEF10L ARHGEF17 ARHGEF18 ARHGEF19 ARID5A ARL2 ARL4C ARL6IP4 ARL6IP5 ARL9 ARMC5 ARMC6 ARMCX2 ARMH1 ARNT2 ARRDC1 ASIC3 ASL ASMTL ASPSCR1 ASTN1 ATAD3A ATAD3B ATG101 ATG4D ATP12A ATP13A2 ATP1A2 ATP1A3 ATP1B2 ATP5F1D ATP5MC2 ATP6V0D1 AUP1 AURKAIP1 B3GALT5 B3GAT2 B3GAT3 B3GNT5 B3GNT8 B4GALT2 B4GALT7 BABAM1 BAIAP3 BAP1 BASP1 BATF BAX BCAT2 BCKDHA BCL11B BCL2L2-PABPN1 BDKRB2 BEGAIN BIN1 BLOC1S1 BLVRB BMP1 BOK BOLA2 BOLA2B BOP1 BORCS8 BRF2 BRME1 BRMS1 BRSK1 BTBD6 BTNL9 C10orf95 C12orf57 C14orf39 C16orf86 C17orf100 C19orf53 C1QA C1QB C1orf87 C2 C20orf203 C22orf15 C2CD4D C3 C3orf22 C4orf46 C6orf47 C7 C8orf34 CA5A CACFD1 CACNA1B CACNA1F CACNG6 CALCA CALN1 CAMK1 CAMK2N1 CAPG CAPN1 CAPN11 CAPN12 CARMIL2 CASTOR1 CATSPER1 CAV2 CAVIN3 CBLIF CBR1 CCDC102A CCDC107 CCDC12 CCDC124 CCDC134 CCDC167 CCDC183 CCDC22 CCDC24 CCDC40 CCDC51 CCDC78 CCDC83 CCDC86 CCDC88B CCHCR1 CCL2 CCL3 CCL5 CCL8 CCR1 CCR9 CCRL2 CD151 CD209 CD27 CD2BP2 CD300C CD320 CD52 CD68 CD7 CD79B CD82 CDC34 CDC37 CDC42BPG CDC42EP2 CDCA5 CDH11 CDH20 CDH8 CDHR2 CDK10 CDK2AP1 CDK3 CDK5 CDKN1A CDKN1C CDO1 CDT1 CEBPE CELSR3 CENPM CENPS-CORT CENPX CEP131 CERCAM CFAP119 CFAP157 CFAP221 CFAP47 CFAP57 CFAP97D1 CFTR CGNL1 CHCHD6 CHID1 CHLSN CHMP1A CHPF CHRNA2 CHRNA6 CHRNB3 CHST11 CHST7 CHTF18 CIAO2B CIART CIB1 CIMIP2A CIRBP CISD2 CISD3 CKB CLCN1 CLDN23 CLDN5 CLDND2 CLEC11A CLEC18C CLEC4F CLIP2 CLN3 CLPP CLSTN2 CLTB CLUH CMPK2 CMTM3 CMTM4 CMTM5 CNR2 COL11A2 COL12A1 COL15A1 COL16A1 COL18A1 COL22A1 COL4A2 COL5A1 COL6A2 COMMD4 COMMD9 COMT COMTD1 COPE CORO1A CORO1B CORO6 COX14 COX7A2L COXFA4L2 CPA5 CPLANE2 CPSF1 CPTP CPXM2 CRELD2 CRIP1 CRIP2 CRKL CSKMT CSMD2 CSRNP1 CTAGE9 CTDSP1 CTSD CTSW CTU1 CUEDC2 CUL7 CXCL10 CXCR3 CXCR4 CXCR5 CXXC1 CYBA CYC1 CYP19A1 CYP1B1 CYP27A1 CYP2D7 CYSTM1 D2HGDH DALRD3 DAPK3 DCAF15 DCHS1 DCLK3 DCXR DDA1 DDOST DDX41 DDX49 DDX60 DECR2 DEDD DEF6 DEFA1 DEFA1B DEGS2 DENND6B DERL3 DES DEXI DGAT1 DGCR6L DGKI DGKQ DGKZ DHPS DHRS13 DIO2 DIPK1B DLG4 DLGAP2 DMBT1 DMPK DNAAF19 DNAH2 DNAH5 DNAI2 DNAJB2 DNLZ DOCK6 DOHH DOK1 DOK2 DPCD DPP6 DPP7 DPYSL4 DRAP1 DRC1 DRC7 DRP2 DSCAM DSCAML1 DTX4 DUS1L DUS3L DUSP2 DVL1 DVL2 DYNC2I2 DYRK1B DYRK3 DYTN E2F1 E4F1 EBP ECE2 ECSIT EDF1 EEF1D EEF1G EEF2 EFNA3 EGFR EIF2AK2 EIF3G EIF3I EIF3K EIF4EBP1 EIF4EBP2 EIF6 ELAVL4 ELF5 ELMO3 ELOB ELOVL3 ELP5 EMC9 EMID1 EMILIN1 EML2 EMP3 ENDOG ENG ENHO ENKD1 ENO1 ENO3 ENTREP1 EPB41L1 EPOP EPS8L2 EPSTI1 EPX ERBB2 ERC2 ERCC6L ERICH3 ESAM ESPN ESRRA ESRRG ETHE1 ETNK2 ETV3L ETV7 EVA1B EVI5L EVPL EXOSC5 EXOSC6 F12 F2RL3 FADS2 FADS3 FAHD1 FAM135B FAM156B FAM171A2 FAM174C FAM20C FAM220A FAM240C FAM3A FAM3D FAM50A FAM53A FAP FARSA FAT3 FAU FBLN5 FBXL15 FBXL19 FBXL6 FBXO2 FBXO24 FBXO44 FBXO6 FBXW5 FBXW9 FCGRT FCHO1 FDX2 FERMT3 FES FEZ1 FGF17 FGFRL1 FIS1 FIZ1 FKBP2 FKBP8 FLAD1 FLG FLG2 FLII FLNA FLRT2 FLYWCH2 FNDC7 FOLR2 FOLR3 FOXP3 FPGS FPR1 FREY1 FRMD8 FRMPD2 FSCN1 FSD1 FSTL3 FUOM FUT4 FUT7 FZR1 G6PD GAA GADD45GIP1 GALE GALK1 GALNT16 GALT GAMT GAPDH GAS2L1 GATA1 GBP1 GCAT GCHFR GEMIN4 GET3 GFER GFUS GGT1 GIMAP4 GIMAP7 GINS3 GIPC1 GIPC3 GJC1 GJC2 GLI4 GLIPR2 GLRX5 GLYATL2 GMPPB GNA11 GNA13 GNB1L GNB2 GNGT2 GNLY GNMT GOLGA6L1 GOLGA6L2 GOLGA6L22 GOLGA6L6 GOLGA8G GP9 GPAA1 GPBAR1 GPC1 GPR108 GPR137 GPR153 GPR156 GPR158 GPR162 GPR26 GPR35 GPRASP3 GPRC5C GPS1 GPSM1 GPX1 GPX4 GRAP GRAPL GREB1 GRIK3 GRIN2A GRIN2C GRIP2 GRK6 GRN GRWD1 GSDMD GSG1L GSTP1 GTF2F1 GTF3C5 GTPBP3 GTPBP6 GUK1 GULP1 GZMM H1-4 H2BC11 H3C6 H4C15 H4C3 H4C5 HACL2 HAGH HAGHL HAPSTR1 HAUS7 HBA1 HBA2 HBB HBM HBQ1 HCFC1R1 HCK HCST HDAC11 HDGFL2 HDHD5 HECA HECW1 HELZ2 HEPACAM HERC5 HERC6 HES6 HESX1 HEXIM2 HEY1 HFE HGH1 HINT2 HK3 HLA-DOA HLA-DQB2 HLA-DRB1 HLA-DRB5 HMOX1 HMSD HNF1B HNRNPCL3 HOMER3 HOPX HPD HRAS HSD11B1L HSD17B10 HSD17B3 HSD3B7 HSF4 HSPBP1 HSPG2 HTR3B HTR4 HUNK HYAL2 HYAL3 HYDIN HYI ICAM2 ICAM3 IDH3G IDUA IER2 IFI27 IFI27L2 IFI30 IFI35 IFI44 IFI44L IFI6 IFIT1 IFIT2 IFIT3 IFIT5 IFITM1 IFITM2 IFNL1 IFRD2 IGFBP6 IGFN1 IGLL5 IGSF23 IGSF3 IKBKE IL17D IL17RA IL17RC IL17RD IL21R IL27 IL27RA IL34 IL4I1 IL9R IMPG1 INKA1 INTS1 IQGAP3 IRF2BP1 IRF3 IRF7 IRF9 ISG15 ISOC2 ISYNA1 ITGA2B ITGA7 ITGB7 ITIH1 ITIH3 ITM2C ITPRID1 IZUMO4 JAGN1 JAZF1 JCAD JMJD8 JOSD2 JUNB KATNB1 KCNA1 KCNC1 KCNE2 KCNH1 KCNH2 KCNJ15 KCNK7 KCNN4 KCNQ1 KCNT1 KCTD17 KCTD19 KCTD7 KEAP1 KIAA1549L KIF18B KIF19 KIF6 KIFC2 KIFC3 KIRREL1 KLC2 KLC3 KLF1 KLF16 KLHDC3 KLHDC7B KLHL11 KLHL17 KLHL25 KLHL33 KRT13 KRT77 KRT8 KRTCAP2 KSR2 LAG3 LAGE3 LAMA1 LAMB2 LAMB3 LAMC2 LAMP3 LAMTOR2 LAMTOR4 LAP3 LAT LBH LCK LCN12 LDHAL6B LDHD LENG1 LGALS1 LGALS2 LGSN LIFR LILRA4 LIM2 LIMS2 LIPT1 LITAF LLGL1 LLGL2 LMAN2 LMF1 LMF2 LMNTD2 LMO2 LOC102724971 LONP1 LPA LPAR5 LRCH4 LRFN2 LRP10 LRP3 LRP4 LRRC25 LRRC45 LRRC56 LRRC75B LRRD1 LRRN4 LRWD1 LSM4 LSM7 LST1 LTB LTK LY6E LY6G6F LYL1 LYNX1 LYPLA2 MAD1L1 MAD2L2 MAF1 MAMDC4 MAN2B1 MAN2C1 MAP1LC3A MAP2K2 MAP3K11 MAP3K6 MAPK11 MAPK3 MAPK8IP1 MARCKS MARCO MATK MATN1 MB21D2 MBD3 MCOLN1 MCRIP1 MED16 MEGF6 MEN1 MEP1A METRN METTL26 MEX3A MFAP5 MFSD12 MGAT2 MICA MICOS13 MIF MIIP MLST8 MMGT1 MMP11 MMP14 MOB2 MON1A MORN1 MPG MPND MPP2 MPV17L2 MRFAP1L1 MRM1 MROH2B MRPL11 MRPL14 MRPL23 MRPL28 MRPL41 MRPL49 MRPL50 MRPL53 MRPL54 MRPL55 MRPS18A MRPS26 MT1X MTCL3 MTFP1 MTLN MTPN MUC12 MUC17 MUC3A MUC4 MUC5AC MUC5B MVD MVP MX1 MXRA5 MXRA8 MYBL2 MYBPC1 MYCL MYCN MYEOV MYG1 MYH1 MYH13 MYH7B MYH8 MYL5 MYL6 MYL6B MYL9 MYO15B MYO18B MYO1G MYO7B MYOM3 MZB1 NAALADL1 NAGLU NALF1 NANOG NAPRT NAT14 NAT8 NAT9 NBEAL2 NBL1 NBPF4 NCAPH2 NDUFA11 NDUFA13 NDUFA3 NDUFA7 NDUFB11 NDUFB7 NDUFC2 NDUFS8 NDUFV1 NECAB2 NELFB NELFE NENF NEURL1 NEURL4 NFASC NFKBIL1 NHERF1 NHLRC4 NHP2 NIBAN2 NIBAN3 NINJ1 NKG7 NLRP6 NME2 NME3 NOC4L NOL12 NOP10 NOP2 NOP9 NOS1 NOSIP NOTCH4 NOX5 NPAP1 NPAS3 NPEPL1 NPFFR1 NPHP4 NPM3 NR2C2AP NR2F6 NR4A1 NRAP NRGN NRXN2 NT5C NT5M NTHL1 NTMT1 NTRK1 NTRK3 NUBP1 NUBP2 NUCB1 NUDT1 NUDT14 NUDT18 NUDT22 NUDT8 NUPR1 NWD2 NXF2B NYNRIN OAS2 OAS3 OASL OAZ1 OGFOD2 OGFOD3 OGFR OLAH OPCML OPLAH OSBPL5 OST4 OTOF OTOG OXLD1 P2RX6 P2RY14 P2RY8 P3H4 PADI6 PAFAH1B3 PAGR1 PAH PALM2AKAP2 PAQR4 PARD6A PARP10 PARP14 PAXX PCBP4 PCDH1 PCDHGB1 PCDHGC3 PCED1A PCP2 PCYT2 PDCD1 PDE11A PDLIM2 PDXP PDZD4 PDZD7 PEMT PES1 PEX16 PFKL PFN1 PGA4 PGA5 PGAM4 PGAM5 PGAP3 PGAP4 PGBD5 PGF PGGHG PHB1 PHETA1 PHETA2 PHPT1 PI3 PIDD1 PIGQ PIGT PILRB PIMREG PIP5KL1 PIRT PKD1 PKD1L2 PKD2L1 PKN1 PKNOX2 PKP1 PLA2G4B PLA2G5 PLAAT4 PLCB3 PLCD1 PLD2 PLD3 PLD4 PLD5 PLEC PLEKHF1 PLEKHG4B PLEKHJ1 PLEKHM2 PLIN1 PLIN4 PLOD1 PLOD3 PLPPR4 PLXNB1 PLXNB2 PMM1 PMVK PNKD PNMA6A PNP PNPLA2 POC1A POC1B-GALNT4 POLD1 POLD2 POLE3 POLR1H POLR2F POLR2I POLR2J2 POLR2L POLRMT PORCN POU6F2 PPAN PPAN-P2RY11 PPDPF PPM1J PPP1CA PPP1R12C PPP1R14B PPP1R15A PPP1R35 PPP1R36 PPP2R2C PPP3R2 PPP4C PQBP1 PRAP1 PRDX2 PRDX5 PRELID1 PRG2 PRICKLE3 PRKAA2 PRMT1 PRMT8 PRNP PROB1 PRPF31 PRR29 PRRT1 PRSS36 PRSS8 PRX PSD PSG1 PSG11 PSG4 PSG8 PSG9 PSMB10 PSMB5 PSMB6 PSMB8 PSMC3 PSMC4 PSMD3 PSMD8 PSMD9 PSMF1 PSMG3 PSPN PSTPIP1 PTAFR PTCHD4 PTCRA PTGDR2 PTGES2 PTGES3L-AARSD1 PTGIR PTOV1 PTPN14 PTPN6 PTPRF PTPRR PTPRT PTPRU PTRH1 PUF60 PXDN PYCARD PYCR1 PYCR3 PYGB QTRT1 R3HCC1 RAB1B RAB21 RAB24 RAB33A RAB3A RABAC1 RABGGTA RACK1 RAD51D RANGRF RASA4B RASAL3 RASGRP2 RASSF7 RBM10 RCAN3 RECQL4 RELL2 RENBP RETN REX1BD RFNG RFXANK RGL4 RGN RGS14 RGS19 RHBDF1 RHBDF2 RHOA RHOC RHOJ RHOT2 RHPN1 RIGI RILP RIN1 RING1 RMI1 RNASEH2A RNASEH2C RNF112 RNF123 RNF181 RNF217 RNF31 RNF40 RNF43 RNF5 RNH1 ROBO2 ROBO4 ROGDI ROR2 RPL10 RPL13 RPL17-C18orf32 RPL18 RPL18A RPL26L1 RPL28 RPL29 RPL35 RPL36 RPL7A RPL8 RPLP2 RPP25 RPP38 RPS10 RPS11 RPS15 RPS19 RPS26 RPS28 RPS5 RPS6KA4 RPS6KB2 RPS8 RPS9 RPUSD1 RRAS RRP7A RRP9 RSAD2 RSPO2 RTL9 RTP4 RUFY4 RUNDC3A RUSC2 RUVBL2 RYR1 S100A4 S100B S100P S1PR1 S1PR2 SARM1 SARS2 SART1 SAXO4 SBF1 SBNO2 SCAMP5 SCARA5 SCN1A SCN4A SCN4B SCNN1D SCRIB SCRN2 SCUBE1 SCYL1 SDC3 SDF2L1 SDF4 SDSL SEC14L4 SELENBP1 SELENOM SELENOO SELENOW SEMA4C SERF2 SERPINF2 SERPING1 SERTAD1 SFTPD SGF29 SGSM2 SGSM3 SH2B2 SH3GL1 SH3GLB2 SH3TC1 SHANK2 SHARPIN SHISA4 SHISA6 SHMT2 SHPK SHROOM3 SIAH1 SIGIRR SIGLEC1 SIGLEC11 SIPA1 SIT1 SLC16A3 SLC16A5 SLC17A4 SLC1A5 SLC1A7 SLC22A2 SLC22A25 SLC25A1 SLC25A22 SLC25A39 SLC25A6 SLC26A6 SLC27A3 SLC27A4 SLC2A4RG SLC2A6 SLC2A8 SLC33A2 SLC35B2 SLC35E4 SLC38A12 SLC38A7 SLC39A1 SLC39A3 SLC46A2 SLC49A3 SLC4A2 SLC52A2 SLC5A1 SLC5A11 SLC6A1 SLC6A11 SLC6A19 SLC6A9 SLC75A1 SLC7A14 SLC7A3 SLC9A5 SLIT3 SLX9 SMARCD2 SMIM12 SMNDC1 SMOX SMTN SMTNL1 SNAI3 SNAP91 SNAPC2 SNRPD2 SNTB1 SNU13 SNX18 SNX8 SOCS1 SORCS1 SOX15 SPATA20 SPATA25 SPATA2L SPATA31C1 SPATA31C2 SPATA31D3 SPATS2L SPC24 SPDYE1 SPDYE11 SPDYE9 SPHK1 SPIN4 SPINDOC SPINT2 SPMIP8 SPNS1 SPNS3 SPOCD1 SPOUT1 SPSB3 SPTBN2 SPTBN4 SPTSSA SRM SRPK3 SRRM4 SRXN1 SS18L2 SSBP4 SSH3 SSNA1 SSR4 SSUH2 ST14 ST20-MTHFS ST6GALNAC4 ST8SIA3 STAB1 STAP2 STAT5A STK16 STK25 STMP1 STOML2 STUB1 STX10 STX1A SULT1A3 SULT1A4 SUMO3 SUN2 SYNGR2 SYNJ2BP SYTL1 SZRD1 TACC2 TAF6L TAGLN2 TAPBPL TARBP2 TBC1D10C TBCB TBL3 TCEA2 TCEAL4 TCIRG1 TCL1A TCN2 TCP10L TDRD5 TEAD3 TELO2 TEN1 TENM2 TESC TEX22 TEX264 TFAP2A TFF3 TFPT THAP3 THAP4 THAP5 THEM6 THOC6 THSD4 THSD7B TIGD6 TIMM10 TIMM10B TIMM13 TIMM17B TIMP1 TJP3 TLCD4-RWDD3 TLR6 TLR9 TM7SF2 TMA7 TMC6 TMED1 TMEM101 TMEM120A TMEM132A TMEM141 TMEM147 TMEM150B TMEM160 TMEM161A TMEM170B TMEM176A TMEM186 TMEM200B TMEM205 TMEM208 TMEM222 TMEM253 TMEM256 TMEM259 TMEM51 TMEM65 TMEM88 TMSB10 TNFRSF12A TNFRSF14 TNFRSF18 TNFRSF1B TNFSF13B TNK1 TNK2 TNNC2 TNNI2 TNNT1 TNNT3 TNS1 TNXB TOM1 TOMM22 TOMM6 TONSL TOP3B TOPAZ1 TP53I13 TP73 TPI1 TPM2 TPO TPPP3 TPRA1 TPRN TRAF2 TRAF7 TRAPPC6A TREX2 TRIM29 TRIP10 TRIR TRMT1 TRMT2A TRMT61A TRPM1 TRPM4 TRPT1 TRPV2 TSC22D4 TSEN54 TSHB TSNARE1 TSNAXIP1 TSPAN32 TSPAN4 TSPO TSPYL1 TSR3 TSSC4 TSTD1 TTC16 TTC24 TTLL12 TUBA1A TUBA1C TUBA4B TUBA8 TUBB2B TUBGCP6 TUFM TWF2 TYMP TYRO3 TYROBP U2AF1L4 U2AF2 UBA52 UBA7 UBALD1 UBB UBE2C UBTD1 UBXN1 UBXN6 UHMK1 ULBP3 UNC13D UNC45A UNC93B1 UPK3A UPK3BL1 UQCC2 UQCRC1 UROD USF1 USHBP1 USP18 USP19 USP20 USP5 VAMP5 VAT1L VILL VKORC1 VKORC1L1 VOPP1 VPS16 VPS18 VPS28 VPS51 VPS9D1 VSIG8 VWA3B WASHC1 WDR18 WDR24 WDR45 WDR46 WDR54 WDR6 WDR72 WDR74 WDR81 WDR83 WDR87 WFDC1 WNT2B WSCD1 XAB2 XAF1 XCL2 XDH XKR5 XRCC2 XYLT2 YDJC YIF1A YIF1B YIPF2 YJU2 ZAP70 ZBTB17 ZBTB2 ZBTB45 ZBTB7B ZBTB7C ZBTB8B ZC3H12A ZC3H3 ZCCHC18 ZDHHC1 ZDHHC12 ZDHHC8 ZFAND2B ZFP3 ZFP36 ZFP37 ZFPM1 ZG16B ZGLP1 ZGPAT ZMAT5 ZNF14 ZNF23 ZNF235 ZNF41 ZNF423 ZNF441 ZNF446 ZNF460 ZNF469 ZNF500 ZNF511 ZNF513 ZNF526 ZNF547 ZNF581 ZNF593 ZNF624 ZNF646 ZNF658 ZNF683 ZNF724 ZNF76 ZNF768 ZNF774 ZNF775 ZNF8 ZNF805 ZNF813 ZNF879 ZNHIT1 ZNRD2

Column: NIHMS1780714-supplement-2.xlsx-Table_S1C_H_and_L_DEGs-Table_S1C_DEGs_across_the_four-point_time-course_associated_with_the_high_and_low_response_groups
Caption: 0.05 and identified in at least 60% of the vaccine recipients were considered DEGs (**Table S1A**)
Genes (2234): AADACL2 AAMP AARS2 AARSD1 ABCA2 ABCA4 ABCA7 ABCC12 ABCC3 ABHD12B ABHD14A ABHD14A-ACY1 ABHD17A ABHD8 ACADS ACADVL ACAP1 ACAP3 ACCSL ACD ACKR1 ACO1 ACOT1 ACOT7 ACP5 ACRBP ACSBG1 ACSM2A ACSM6 ACTN2 ACY1 ADA ADAM15 ADAMTS12 ADAMTS16 ADAMTSL1 ADAMTSL3 ADAMTSL4 ADAP1 ADCK1 ADCK2 ADCK5 ADCY6 ADGRA2 ADGRB2 ADGRE2 ADGRE5 ADGRF1 ADGRL3 ADISSP ADPRH ADPRS ADRM1 AGPAT2 AGR2 AGRN AHNAK AIP AK1 AK8 AKR1A1 AKT1 ALAS2 ALDH16A1 ALDH3B1 ALDH4A1 ALDH5A1 ALDOA ALDOC ALG12 ALG14 ALG3 ALKBH4 ALKBH5 ALKBH7 ALYREF AMDHD2 AMPD2 ANAPC11 ANAPC13 ANKRD35 ANKRD9 ANO9 ANXA2R ANXA6 ANXA8L1 AP1G2 AP1M2 AP2S1 AP5Z1 APBB1 APBB2 APC2 APCDD1L APEH APH1A APOBEC3A APOBEC3G APOL4 APRT AQP4 ARFGAP2 ARFIP2 ARHGAP23 ARHGAP4 ARHGAP45 ARHGDIB ARHGEF1 ARHGEF10L ARHGEF18 ARHGEF19 ARHGEF3 ARHGEF4 ARID5A ARL11 ARL2 ARL4A ARL4C ARL6IP4 ARL6IP5 ARMC5 ARMC6 ARMCX2 ARMH1 ARRDC1 ASB4 ASIC3 ASL ASMTL ASPSCR1 ASTN1 ATAD3A ATAD3B ATG101 ATG4D ATG9B ATP11A ATP13A2 ATP1A3 ATP5F1D ATP5MC2 ATP5MF-PTCD1 ATP6V0B ATP6V0D1 ATP8B1 AUP1 AURKAIP1 AXIN1 B3GALT5 B3GAT2 B3GAT3 B3GNT2 B3GNT5 B3GNT8 B3GNT9 B4GALNT3 B4GALT2 B4GALT7 BABAM1 BAD BAIAP3 BAK1 BANF1 BAP1 BASP1 BATF BAX BCAT2 BCKDHA BCKDK BCL11B BCL2L15 BCL6 BEGAIN BEND7 BEST4 BEX4 BICC1 BIK BIN1 BLOC1S1 BLVRB BMP1 BOK BOLA2 BOLA2B BOP1 BORCS5 BORCS8 BRAT1 BRF2 BRME1 BRMS1 BSCL2 BTBD2 BTBD6 BTG2 C10orf95 C12orf43 C12orf57 C14orf39 C16orf86 C17orf100 C19orf12 C19orf53 C1QA C1QB C1orf122 C1orf87 C2 C22orf15 C2orf15 C3 C4orf46 C5AR1 C8orf74 CA5A CABYR CACFD1 CACNA1I CACNG6 CACTIN CALCA CALHM2 CAMK1 CAMK2N1 CAPG CAPN1 CAPN12 CAPN5 CARMIL2 CARNS1 CASTOR1 CATSPER1 CAVIN3 CBLIF CBR1 CBY3 CC2D2B CCDC102A CCDC107 CCDC12 CCDC134 CCDC137 CCDC142 CCDC167 CCDC179 CCDC183 CCDC200 CCDC22 CCDC24 CCDC40 CCDC51 CCDC6 CCDC78 CCDC83 CCDC86 CCDC88B CCDC9 CCHCR1 CCL2 CCL28 CCL3 CCL5 CCL8 CCN3 CCND2 CCR1 CCRL2 CD151 CD247 CD27 CD2BP2 CD300A CD300C CD300LD CD302 CD320 CD37 CD6 CD68 CD7 CD79A CD79B CD81 CD82 CD8B CD8B2 CDAN1 CDC34 CDC37 CDC42BPG CDH8 CDHR2 CDK10 CDK16 CDK2 CDK2AP1 CDK3 CDK5 CDK5RAP3 CDKN1A CDKN1C CDT1 CEBPE CELSR3 CEND1 CENPM CENPS-CORT CENPX CEP19 CERCAM CERS4 CFAP119 CFTR CGNL1 CHCHD6 CHGA CHID1 CHLSN CHMP1A CHMP6 CHPF CHRNA2 CHST11 CHST7 CHTF18 CIAO2B CIART CIB1 CIDEB CIMIP2A CIRBP CISD2 CISD3 CITED2 CKB CLCN1 CLCN7 CLDND2 CLEC11A CLEC18C CLEC4F CLIC3 CLIP2 CLN3 CLOCK CLPP CLTB CLUH CLUL1 CMPK2 CMTM3 CMTM4 CMTM5 CNNM2 CNR2 CNTD1 CNTF CNTROB COL12A1 COL15A1 COL18A1 COL27A1 COL2A1 COL4A2 COL5A1 COL6A2 COMMD4 COMMD5 COMMD9 COMT COMTD1 COPE CORO1A CORO1B CORO6 CORO7 COX14 COX16 COX4I1 COX5B COX6A1 COX6B1 COX7A2L CPA5 CPEB4 CPO CPSF1 CPSF4 CPTP CPXM2 CRACR2B CREB5 CRELD2 CRIP1 CRIP2 CRIPT CRKL CROCC CRTC2 CSK CSKMT CSMD2 CSNK1E CSRNP1 CST3 CTAGE9 CTDSP1 CTNNA2 CTSD CTSW CTU1 CTXN2 CUEDC2 CUL7 CUL9 CXCL10 CXCL11 CXCR4 CXCR5 CXXC1 CYB561 CYB5D1 CYB5R3 CYBA CYC1 CYP1B1 CYP27A1 CYP3A7-CYP3A51P CYP4F3 CYSTM1 CYTH4 DALRD3 DAPK3 DBI DBNL DBP DCAF15 DCC DCHS1 DCPS DCTPP1 DCXR DDA1 DDOST DDRGK1 DDT DDX23 DDX39A DDX3Y DDX41 DDX49 DDX60 DECR2 DEDD DEF6 DEFA1 DEFA1B DEGS2 DENND6B DEPP1 DERL3 DGAT1 DGCR6 DGCR6L DGKH DGKI DGKQ DGKZ DHCR7 DHPS DHRS13 DHX58 DIO1 DIPK1B DLEU7 DLG4 DMAP1 DMBT1 DMTN DNAAF19 DNAAF2 DNAH1 DNAH2 DNAH5 DNAI2 DNAJB2 DNAJC5 DNASE1L1 DNASE2 DNER DNLZ DNPEP DOK1 DOK2 DPCD DPP3 DPP6 DPP7 DPP9 DRAP1 DRC5 DRC7 DRP2 DSCAM DTWD2 DTX4 DUS1L DUS3L DUSP2 DUSP5 DVL1 DVL2 DYNC2I2 DYNLL1 DYRK1B DYRK3 DYTN DZIP1 E2F1 E4F1 EBP ECE2 ECI1 ECSIT EDF1 EEF1AKMT3 EEF1D EEF1G EEF2 EFEMP2 EGFL8 EGFR EGLN2 EGR1 EIF1AY EIF2AK2 EIF3G EIF3I EIF3K EIF4EBP1 EIF4EBP2 EIF5A EIF6 ELMO3 ELOB ELOF1 ELP5 EMC6 EMC9 EMD EMID1 EMILIN1 EML1 EML2 EML3 EMP3 ENDOG ENG ENGASE ENHO ENKD1 ENO1 ENO3 EPOP EPS8L2 EPSTI1 ERBB2 EREG ERGIC1 ERMN ERP29 ESAM ESPN ESR2 ESRRA ETHE1 ETNK2 ETV3L ETV7 EVA1B EVI5L EVPL EXOC7 EXOSC5 EXOSC6 F2RL3 FAAH FAAP100 FADS2 FADS3 FAHD1 FAM131B FAM156B FAM174C FAM186A FAM199X FAM20C FAM220A FAM234A FAM32A FAM3A FAM50A FAM50B FAM78B FANK1 FAP FARP1 FARSA FASTK FASTKD4 FAU FBLN5 FBXL15 FBXL19 FBXL6 FBXO2 FBXO24 FBXO44 FBXO45 FBXO6 FBXW4 FBXW5 FBXW9 FCGBP FCGR1A FCGRT FCHO1 FDPS FDX2 FDXR FEM1C FERMT3 FES FEZ1 FGFRL1 FIBP FIS1 FIZ1 FKBP2 FKBP8 FKBPL FLAD1 FLG FLG2 FLII FLNA FLT3LG FLYWCH1 FLYWCH2 FMN2 FOLR2 FOLR3 FOSL2 FOXN3 FPGS FPR1 FREM2 FREY1 FRMD3 FRMD8 FSD1 FSTL3 FTL FUOM FUT4 FUT7 FZR1 G6PD GAA GADD45A GADD45B GADD45GIP1 GALE GALK1 GALNT16 GALNT6 GALNT8 GALT GAMT GAPDH GAS2L1 GAS6 GATA1 GBP1 GBP6 GCAT GCHFR GCSAML GDI1 GEMIN4 GEMIN6 GET3 GFAP GFER GFUS GGN GGT1 GHDC GIMAP1 GIMAP2 GIMAP4 GINS4 GIPC1 GIT1 GLB1L2 GLI4 GLIPR2 GMPPB GNA11 GNA13 GNA15 GNB2 GNG10 GNGT2 GNLY GNMT GOLGA6L2 GOLGA6L22 GOLGA6L6 GOLGA8H GP1BA GP9 GPAA1 GPBAR1 GPD1L GPR108 GPR137 GPR153 GPR162 GPR26 GPR35 GPR37L1 GPR84 GPRASP3 GPRC5C GPS1 GPSM1 GPX1 GPX4 GRAP GRAPL GRIK3 GRIN2A GRIP1 GRIP2 GRK2 GRK6 GRN GRWD1 GSDMD GSE1 GSS GSTK1 GSTO2 GSTP1 GSTZ1 GTF2F1 GTF2H4 GTF3C5 GTPBP3 GTPBP6 GUCA1B GUCY1A2 GUK1 GZMM H2AC11 H2AX H2BC11 H2BC4 H3-3B H3C6 H4C15 H4C5 HACL2 HAGH HAGHL HAPSTR1 HAUS7 HAX1 HBA1 HBA2 HBB HBM HBQ1 HCAR3 HCFC1R1 HCK HCST HDAC11 HDAC5 HDAC6 HDDC3 HDGF HDGFL2 HDHD5 HECA HECW1 HELZ2 HEPACAM HERC5 HERC6 HES6 HESX1 HEXIM2 HEY1 HGH1 HIC1 HID1 HILPDA HINT2 HINT3 HJURP HK3 HLA-C HLA-DMA HLA-DOA HLA-DPB1 HLA-DQA1 HLA-DQB1 HLA-DQB2 HLA-DRB1 HLA-DRB5 HLA-G HMOX1 HNF1B HNRNPF HOMER3 HOPX HPD HPX HRAS HRH4 HS1BP3 HSD11B2 HSD17B10 HSD17B3 HSD3B7 HSF4 HSPA6 HSPBP1 HTR1F HTR4 HTRA2 HUNK HYAL2 HYAL3 HYDIN HYI ICAM2 ICAM3 IDH3G IFI27 IFI27L2 IFI30 IFI35 IFI44 IFI44L IFI6 IFIH1 IFIT1 IFIT2 IFIT3 IFIT5 IFITM1 IFITM2 IFNAR2-IL10RB IFRD2 IGFBP5 IGFBP6 IGFL2 IGFN1 IGLL5 IGSF1 IGSF8 IKBKE IKBKG IL12RB1 IL17RA IL17RC IL19 IL21R IL27 IL27RA IL4I1 IL9R IMP4 IMPDH2 IMPG1 INHBA INKA1 INO80B INO80D INPPL1 INSL3 INTS1 INTS11 INTS5 IPO13 IQGAP3 IQSEC3 IQUB IRF2BP1 IRF3 IRF7 IRF9 ISG15 ISOC2 ITGA2B ITGA7 ITGB7 ITIH1 ITIH3 ITIH4 ITIH5 ITM2C ITPKC ITPR3 ITPRID1 ITPRIPL1 IZUMO4 JAZF1 JCAD JMJD8 JOSD2 JUNB JUND KATNB1 KCNA1 KCNE2 KCNH1 KCNH2 KCNIP3 KCNJ15 KCNJ16 KCNK7 KCNN3 KCNN4 KCNQ1 KCNRG KCNT1 KCTD17 KCTD19 KCTD2 KCTD21 KCTD7 KEAP1 KHK KIAA1143 KIAA1549L KIAA1755 KIAA2013 KIF18B KIF6 KIFC2 KIFC3 KIRREL1 KITLG KL KLC2 KLC3 KLC4 KLF1 KLF16 KLF5 KLF6 KLF8 KLF9 KLHDC3 KLHDC7B KLHL11 KLHL17 KLHL25 KLHL33 KMT5C KNG1 KPTN KRT13 KRT18 KRT77 KRTCAP2 KSR2 KYAT1 LAG3 LAGE3 LAMA1 LAMB2 LAMB3 LAMP3 LAMTOR2 LAMTOR4 LAP3 LAPTM5 LASP1 LAT LAT2 LBH LCK LCN12 LDHAL6B LDHD LENG1 LGALS1 LGALS2 LGALS3BP LILRA4 LIM2 LIMD1 LIME1 LIMS2 LIN28B LIN7B LIPT1 LITAF LIX1L LLGL1 LLGL2 LLPH LMAN2 LMF1 LMF2 LMNA LMO2 LOC102724200 LOC124900286 LOC400499 LONP1 LPGAT1 LRCH4 LRP1 LRP10 LRP3 LRP4 LRP5 LRRC20 LRRC25 LRRC45 LRRC56 LRRC75B LRRC8C LRRC8D LRRD1 LRWD1 LSM4 LSM7 LSP1 LSS LST1 LTB LTB4R2 LTK LY6E LY6G6F LYL1 LYNX1 LYPD2 LYPD3 LYPD5 LYPLA2 LYSET LZTR1 MAD1L1 MAD2L1BP MAD2L2 MAF1 MAGEH1 MAJIN MAMDC4 MAML1 MAN1B1 MAN2B1 MAN2C1 MAP1LC3A MAP1S MAP2K2 MAP3K10 MAP3K19 MAP3K6 MAPK11 MAPK13 MAPK3 MAPK4 MAPKAPK3 MARCHF2 MARCHF9 MARCKS MARCO MATK MATN1 MAVS MB21D2 MBD3 MBLAC1 MC1R MCM2 MCM5 MCOLN1 MCRIP1 MCRIP2 ME3 MED16 MEGF6 MEGF8 MEGF9 MEN1 METTL26 MEX3C MFAP5 MFSD12 MFSD2A MGAT2 MICA MICOS13 MID1IP1 MIF MIGA2 MIIP MINK1 MLC1 MLLT11 MLLT6 MLST8 MMGT1 MMP14 MMP2 MOB2 MON1A MON1B MORN1 MPG MPND MPP2 MPV17L2 MRC2 MRFAP1L1 MRFAP1L2 MRM1 MRPL11 MRPL14 MRPL23 MRPL28 MRPL34 MRPL36 MRPL41 MRPL49 MRPL50 MRPL53 MRPL54 MRPL55 MRPS12 MRPS18A MRPS18B MRPS26 MSRB1 MST1 MST1R MT1E MT1X MTARC2 MTLN MTPN MTX3 MUC12 MUC17 MUC3A MUC5AC MUC6 MVD MVP MX1 MXRA5 MXRA8 MYBL2 MYBPC3 MYCL MYDGF MYEOV MYG1 MYL5 MYL6 MYL6B MYL9 MYO15B MYO18A MYO18B MYO1G MYO7B MYOF MYOZ2 MYPOP MYRIP MYZAP MZB1 NAA38 NAALADL1 NAB2 NAGLU NANOS3 NAPRT NAT14 NAT8 NAT9 NBEAL2 NCAPH2 NCF1 NCLN NDRG4 NDUFA11 NDUFA13 NDUFA3 NDUFA7 NDUFB11 NDUFB7 NDUFC2 NDUFS6 NDUFS8 NDUFV1 NECAB1 NECAB3 NEDD8-MDP1 NEIL2 NELFB NELFE NENF NEU1 NEU3 NEURL1 NEURL2 NEURL4 NFASC NFKBIE NFKBIL1 NHERF1 NHLRC4 NHP2 NIBAN2 NINJ1 NINJ2 NKG7 NLE1 NLRC5 NLRP12 NLRP6 NME2 NOL12 NOP10 NOP2 NOP53 NOP9 NOS1 NOS2 NOS3 NOSIP NOTCH4 NPAP1 NPFFR1 NPHP4 NPM3 NR2C2AP NR2F6 NR4A1 NRGN NRL NSMF NSUN5 NT5C NT5DC2 NT5M NTHL1 NTMT1 NTRK1 NTRK3 NUBP1 NUBP2 NUCB1 NUDT1 NUDT14 NUDT15 NUDT18 NUDT22 NUDT8 NYNRIN OAS1 OAS2 OASL OAZ1 OBSCN OCLN OGDHL OGFOD2 OGFOD3 OGFR OLIG2 OMD ORAI3 ORM1 ORMDL3 OSBPL5 OSBPL7 OST4 OTOG OTUB1 P2RX5 P2RX6 P2RY14 P2RY8 P3H3 P3H4 PADI6 PAFAH1B3 PAGR1 PAH PAK2 PALM2AKAP2 PAMR1 PANK3 PAOX PAQR4 PARP10 PARP12 PARP14 PARP9 PARVB PARVG PATE1 PAWR PAXX PCBP4 PCDH1 PCDHGB1 PCDHGC3 PCDHGC5 PCED1A PCNX3 PCP2 PCYT2 PDCD1 PDE11A PDGFRB PDLIM2 PDLIM7 PDRG1 PDXP PDZD4 PDZK1IP1 PELI2 PELI3 PEMT PES1 PEX16 PFKL PFN1 PGA4 PGAM5 PGAP3 PGAP6 PGBD4 PGBD5 PGF PGGHG PGLS PGPEP1 PHACTR2 PHB1 PHB2 PHETA1 PHETA2 PHF23 PHGDH PHPT1 PI16 PI3 PIAS4 PICK1 PIDD1 PIGQ PIGT PIH1D1 PILRB PIN1 PIP5KL1 PIWIL2 PKD1 PKD1L2 PKD2L1 PKN1 PKN3 PKNOX2 PLA2G2F PLA2G4B PLAAT4 PLAG1 PLAU PLBD2 PLCB3 PLCD1 PLD2 PLD3 PLD4 PLD5 PLEC PLEKHF1 PLEKHG4 PLEKHJ1 PLEKHM2 PLET1 PLGLB2 PLIN4 PLOD1 PLOD3 PLSCR1 PLXNA1 PLXNB1 PLXNB2 PMF1 PMM1 PMVK PNKD PNKP PNMA5 PNP PNPLA2 PNPLA6 PNPT1 POC1A PODXL2 POFUT1 POLD1 POLD2 POLDIP3 POLE3 POLR1H POLR2F POLR2I POLR2J POLR2J2 POLR2L POLRMT POMGNT1 PORCN POU5F2 PPAN PPAN-P2RY11 PPDPF PPFIA3 PPFIA4 PPIAL4G PPM1J PPP1CA PPP1R12C PPP1R14B PPP1R15A PPP1R27 PPP1R35 PPP1R37 PPP1R3G PPP2R2C PPP4C PQBP1 PRDM5 PRDX2 PRDX5 PRELID1 PRG2 PRICKLE3 PRKAA2 PRKCSH PRKD2 PRKX PRMT1 PRMT2IP PRMT8 PRPF31 PRR29 PRRG2 PRRT3 PRSS21 PRSS36 PRSS8 PRX PSD PSEN2 PSG4 PSG8 PSG9 PSMB10 PSMB3 PSMB5 PSMB6 PSMB8 PSMC3 PSMC4 PSMD3 PSMD8 PSMD9 PSMF1 PSMG3 PSPN PSTPIP1 PTCRA PTGDR2 PTGES2 PTGES3L-AARSD1 PTGIR PTOV1 PTP4A3 PTPA PTPN14 PTPN18 PTPN3 PTPN6 PTPRF PTPRR PTRH1 PUF60 PURB PWP2 PYCARD PYCR3 PYGB QARS1 QTRT1 R3HCC1 R3HDM4 RAB1B RAB21 RAB24 RAB33A RAB34 RAB37 RAB39A RAB3A RAB3B RABAC1 RABEP2 RABGGTA RACK1 RAD23A RALGDS RANGRF RAP2B RARA RARG RASA4B RASAL3 RASGRP2 RASSF3 RASSF7 RBAK RBBP9 RBM10 RBM38 RBM42 RBM43 RDH5 RECQL4 RELL2 RENBP REST RETN REX1BD RFLNB RFNG RFX7 RFXANK RGL4 RGN RGS14 RGS19 RHBDF1 RHBDF2 RHOA RHOC RHOT2 RHOXF2B RHPN1 RIC8A RIGI RILP RIN1 RING1 RINL RMI1 RNASEH2A RNASEH2C RNF103-CHMP3 RNF123 RNF144B RNF181 RNF215 RNF217 RNF24 RNF25 RNF31 RNF40 RNF43 RNF5 RNH1 ROGDI ROR2 RPL10 RPL13 RPL15 RPL17-C18orf32 RPL18 RPL18A RPL19 RPL26L1 RPL28 RPL29 RPL32 RPL35 RPL36 RPL36A-HNRNPH2 RPL37A RPL7A RPL8 RPLP0 RPLP1 RPLP2 RPP25 RPP38 RPS10 RPS11 RPS15 RPS16 RPS19 RPS19BP1 RPS2 RPS26 RPS28 RPS5 RPS6KA4 RPS6KB2 RPS8 RPS9 RPUSD1 RRAS RRP1 RRP12 RRP7A RRP9 RSAD2 RSL24D1 RSPO2 RTL9 RUFY4 RUNDC3A RUSC2 RUSF1 RUVBL2 RYR1 S100A4 S100B S100P S1PR1 S1PR2 S1PR4 SACK1A SACK1D SAMD12 SAP30L SARS2 SART1 SAXO4 SAYSD1 SBF1 SBNO2 SCAMP3 SCARA5 SCN1A SCN4A SCNN1D SCOC SCRIB SCRN2 SCYL1 SDF2L1 SDF4 SDK1 SDSL SEC14L4 SELENBP1 SELENOM SELENOO SELENOW SELPLG SEMA4C SENP3 SEPTIN1 SEPTIN5 SEPTIN9 SERF2 SERHL2 SERPINF2 SERPING1 SFRP4 SFRP5 SFTPD SGF29 SGPP1 SGSM2 SGSM3 SH2B2 SH2D3C SH2D6 SH3BGRL SH3BP1 SH3GL1 SH3GLB2 SH3TC1 SH3TC2 SHANK2 SHARPIN SHISA4 SHISA6 SHKBP1 SHMT2 SHOC1 SHPK SIAH1 SIGIRR SIGLEC1 SIGLEC11 SIPA1 SIRT2 SIRT6 SIT1 SKI SLC11A1 SLC12A5 SLC16A3 SLC16A5 SLC17A4 SLC1A5 SLC1A7 SLC22A2 SLC22A25 SLC25A1 SLC25A22 SLC25A29 SLC25A35 SLC25A39 SLC25A6 SLC26A6 SLC27A3 SLC27A4 SLC29A4 SLC2A4RG SLC2A6 SLC2A8 SLC30A1 SLC33A2 SLC35B2 SLC35E4 SLC35G6 SLC36A1 SLC38A12 SLC38A7 SLC39A1 SLC39A3 SLC41A3 SLC43A1 SLC44A4 SLC46A2 SLC47A1 SLC49A3 SLC4A2 SLC4A3 SLC52A2 SLC5A10 SLC5A11 SLC5A12 SLC60A1 SLC6A11 SLC6A12 SLC6A19 SLC6A4 SLC6A8 SLC6A9 SLC75A1 SLC9A5 SLIT3 SLX9 SMARCB1 SMARCD2 SMARCD3 SMIM12 SMIM29 SMIM3 SMNDC1 SMOX SMPD2 SMTNL1 SNAI3 SNAPIN SNRPD2 SNTB1 SNU13 SNX18 SNX21 SNX22 SNX8 SOCS5 SOX15 SP1 SPATA20 SPATA2L SPATA31C2 SPATA31E1 SPATA31G1 SPATS2L SPC24 SPDYE1 SPDYE10 SPDYE11 SPDYE8 SPDYE9 SPECC1 SPHK1 SPIC SPIN4 SPINDOC SPINK9 SPINT1 SPINT2 SPMIP5 SPNS1 SPNS2 SPNS3 SPOCD1 SPOUT1 SPR SPRN SPSB3 SPTSSA SRM SRRM2 SRRM4 SRSF12 SRXN1 SS18L2 SSBP4 SSH3 SSNA1 SSR2 SSR4 ST14 ST20-MTHFS ST6GALNAC4 STAB1 STAP2 STARD10 STAT5A STK11 STK16 STK25 STMP1 STOML2 STUB1 STX10 STX19 SULT1A1 SULT1A2 SULT1A3 SULT1A4 SUMO3 SUN2 SURF2 SUV39H1 SYCP3 SYNGR2 SYNJ2BP SYT14 SYTL1 SZRD1 TACC2 TAF10 TAF6L TAFAZZIN TAGLN2 TAPBPL TARBP2 TARS2 TBC1D10C TBC1D17 TBC1D3C TBCB TBCC TBKBP1 TBL3 TCEA2 TCEAL1 TCEAL4 TCF25 TCIRG1 TCL1A TCN2 TCP10L TEAD3 TECPR1 TELO2 TENM2 TESC TEX264 TEX35 TFPT TGM1 TGM3 THAP3 THAP4 THAP5 THAP9 THBS2 THEM6 THOC6 THOP1 THSD7B TIFAB TIGD6 TIMM10 TIMM10B TIMM13 TIMM17B TIMM44 TIMP1 TIPE1 TJP3 TLCD4-RWDD3 TLDC2 TLR6 TM7SF2 TM9SF1 TMA7 TMA7B TMC6 TMED1 TMED9 TMEM101 TMEM115 TMEM120A TMEM132A TMEM141 TMEM147 TMEM150B TMEM158 TMEM160 TMEM161A TMEM170B TMEM175 TMEM176A TMEM182 TMEM200B TMEM203 TMEM205 TMEM208 TMEM222 TMEM238 TMEM25 TMEM253 TMEM256 TMEM259 TMEM268 TMEM272 TMEM43 TMEM44 TMEM51 TMEM63B TMEM65 TMEM9 TMEM91 TMIGD2 TMSB10 TNFRSF12A TNFRSF14 TNFRSF18 TNFRSF1B TNFRSF25 TNFSF10 TNFSF13 TNFSF4 TNIP2 TNK1 TNK2 TNNC2 TNNI2 TNNT1 TNNT3 TNS1 TNS2 TNXB TOM1 TOMM22 TOMM6 TONSL TOP3B TOR1B TPI1 TPM2 TPO TPPP3 TPRA1 TPRG1L TPRN TRABD2B TRAF2 TRAF7 TRAPPC6A TREX2 TRIM14 TRIM29 TRIM32 TRIM44 TRIM47 TRIM5 TRIP10 TRIR TRMT1 TRMT2A TRMT61A TRPM4 TRPT1 TRPV2 TSC22D4 TSEN54 TSKS TSNARE1 TSNAXIP1 TSPAN17 TSPAN2 TSPAN32 TSPAN4 TSPAN9 TSPO TSR3 TSSC4 TST TSTD1 TTC16 TTC24 TTI2 TTLL12 TUBA1A TUBA1B TUBA1C TUBA4A TUBA4B TUBA8 TUBB TUBB1 TUBB2B TUBB4B TUBGCP6 TUFM TWF2 TWSG1 TYMP TYRO3 TYROBP U2AF1L4 U2AF2 UBA52 UBA7 UBALD1 UBB UBE2B UBE2C UBE2M UBE2S UBTD1 UBXN1 UBXN11 UBXN6 UCK1 UCKL1 UHMK1 UNC119 UNC119B UNC13D UNC45A UNC79 UNC93B1 UPK3A UPK3BL1 UQCC2 UQCR11 UQCRC1 UROD USF1 USP18 USP19 USP20 USP5 UTY VAMP1 VAMP5 VARS1 VAV1 VILL VKORC1 VKORC1L1 VMA21 VOPP1 VPS16 VPS18 VPS28 VPS37C VPS51 VPS9D1 WASF3 WASHC1 WDFY1 WDR18 WDR24 WDR45 WDR46 WDR54 WDR6 WDR72 WDR74 WDR81 WDR83 WDR83OS WDR89 WFDC1 WIPF2 WNT2B WSCD1 XAB2 XAF1 XCL2 XRCC1 XRCC2 XRCC3 XYLT2 YDJC YIF1A YIF1B YIPF2 YJU2 ZAP70 ZBP1 ZBTB17 ZBTB2 ZBTB3 ZBTB45 ZBTB48 ZBTB5 ZBTB7B ZBTB7C ZBTB8B ZC3H10 ZC3H11B ZC3H12A ZC3H3 ZC4H2 ZCCHC10 ZCCHC18 ZDHHC1 ZDHHC12 ZDHHC7 ZDHHC8 ZFAND2B ZFP3 ZFP37 ZFPM1 ZFTRAF1 ZG16B ZGLP1 ZGPAT ZHX1-C8orf76 ZKSCAN7 ZMAT5 ZNF134 ZNF138 ZNF14 ZNF213 ZNF23 ZNF235 ZNF251 ZNF273 ZNF296 ZNF304 ZNF316 ZNF319 ZNF320 ZNF324 ZNF337 ZNF35 ZNF408 ZNF41 ZNF423 ZNF441 ZNF446 ZNF460 ZNF469 ZNF500 ZNF511 ZNF512B ZNF513 ZNF526 ZNF527 ZNF551 ZNF563 ZNF593 ZNF605 ZNF616 ZNF621 ZNF623 ZNF624 ZNF627 ZNF646 ZNF658 ZNF674 ZNF724 ZNF76 ZNF761 ZNF764 ZNF768 ZNF770 ZNF775 ZNF790 ZNF791 ZNF8 ZNF80 ZNF805 ZNF83 ZNF835 ZNF879 ZNF92 ZNF93 ZNHIT1 ZSWIM8
